Paper: PMC5978322
Source: Rummagene, which extracts columns of genes from supplementary tables. Genes are given as human symbols even where the study used another organism, and not in the table's order.

Column: EMBJ-37-e98359-s006.xlsx-Table_EV5-Unnamed_24
Caption: non‐overlapping between palbociclib and Torin‐1, suggesting independent mechanisms for proteasome activation (Fig EV6B and **Table EV5**)  Table EV5  Click here for additional data file
Genes (267): EIF3C PSMD2 CFL1 TPD52 UBAP2L CLIP1 NUFIP2 HS1BP3 CHMP7 MAP4 ZYX SKIC2 PSMD1 NUCKS1 MARK2 CAMK2D SSB CCDC9 ERF CD2AP PDCD4 ARHGEF2 GBF1 RPL14 PAK2 DAPK2 PPP6R3 EIF5B NCOA7 HNRNPH2 FHOD1 MOB1A PAXX CANX MAP1A KIF2B NRDC SYNRG ADD1 MAP3K20 SMN1 PROSER1 SORBS2 LIG1 PKN2 GFPT2 GAPVD1 LIMCH1 HNRNPUL1 FLII DYNC1LI1 PAWR PYGO2 RPS6KA3 PSMD4 PCNP SLK SQSTM1 BNIP2 USP24 MAP2K2 DSTN AFAP1 ARHGAP35 MYH9 MCM2 EPB41L3 MOCOS DBNL PSMC1 TRAFD1 LSM14A CAMSAP2 RBM39 MAPK6 CCDC88A TP53BP1 SUMO1 STK10 NAV3 TIMD4 TLE3 MAP3K21 MVB12A EEF2 MRE11 TC2N CCNK ZNRF2 NEMF JPT1 WDHD1 EIF2S2 UFD1 ARHGEF7 TBC1D4 AAK1 RAD23B FOXK2 BAG3 OGFR LEF1 MAPT PALLD PSMB7 MAPK1IP1L EPRS1 CWC27 PDIA4 ZFYVE19 NFIC ERRFI1 STUB1 SPAG9 EIF4G3 CAMKK1 PRKAR2B SMC4 TJP1 HSP90AA1 MAP1B PPFIBP1 AKAP10 HDAC4 EFHD2 SCAMP3 LARP1 C9orf78 DDB2 PLA2G4A GLCCI1 EEF1A1 DENND1A EEF1D RPS3 CTTN ANKS1A COBLL1 CALD1 MPI AKT1S1 ECPAS SHC1 DPYSL3 KIF21A PANK2 SEC16A PSMB10 CCDC6 IRF2BPL PSMA5 CLASP2 DOCK7 FOXK1 NCAPG HMGCS2 PA2G4 EIF2A EHBP1 DCLK2 CTPS1 PEA15 YTHDF2 CDCA3 ENAH NOB1 TNS3 SHTN1 RAPGEF6 BCAR3 TJAP1 ZC3HAV1 CTNNA1 LIMA1 DIS3L2 CNOT12 CHMP2B PROSER2 SH3KBP1 HDGF MAP2 FYN ARHGAP12 RAF1 PI4KB PSMD11 CPLX2 TCEA1 MLF2 HNRNPA1 TRIM21 KLF3 PRKD1 TXLNA SMCHD1 CLASP1 NACA PSMA1 BACC1 PSD3 TOMM34 GTF2E2 ZC3H14 SORBS3 LRRFIP1 JUND SKA3 AHNAK GFPT1 TPD52L2 ARHGAP1 ATXN2L FASN PSME4 WIPI2 PRKAR1A WAPL USP8 ARFGAP2 NAP1L4 BARHL2 PRRC2C PSMG1 HSPB1 ZFAND5 C1orf52 HSP90AB1 GOLGA4 GSK3A NSUN2 METTL3 PXN RABEP2 KLC1 CHRNA4 CDK7 EIF4G1 PRKAR2A NUP98 LYSMD2 EDC4 ABL2 TPD52L1 WASHC2C PRCC PTPN12 BCL3 NUCLEOLIN ABLIM1 CAST NEDD1 LCP1 SH2D4A CDK1 CEP170 ARHGEF1 YBX1 DPYSL2 HUWE1 UBXN7 NPM1 FMNL1 IARS1 PRRC2B IRS2 IRF2BP2 HDLBP

Column: EMBJ-37-e98359-s006.xlsx-Table_EV5-Unnamed_26
Caption: non‐overlapping between palbociclib and Torin‐1, suggesting independent mechanisms for proteasome activation (Fig EV6B and **Table EV5**)  Table EV5  Click here for additional data file
Genes (7): ECPAS PSMD4 PSME4 PSMB10 PSMD1 PSMD11 PSMG1

Column: EMBJ-37-e98359-s005.xlsx-Table_EV4-Unnamed_22
Caption: in phosphorylation sites in proteasomal proteins to untreated controls (Figs 4D and EV6A and **Table EV4**)  Table EV4  Click here for additional data file
Genes (1220): DAZAP1 RPS6KA3 DDX59 STIP1 PSMB8 YTHDF2 UBQLN2 VCP FN1 CTTN ANXA7 TSR1 UBE2L3 LGALS3 EIF3M RPS16 UBE2K CUL1 SNRPA1 YWHAG CNOT4 EIF2S2 CCT2 SND1 USO1 ILF3 PARP4 SMC1A PLCB3 HAUS6 HSPA9 CCDC6 SPTAN1 GSR PFN1 CAPN2 PTBP1 PYGB PSMA4 ARPC4 RPL26L1 RPS6KA1 CAST EIF4E2 HNRNPA0 GSTP1 RTRAF TXNDC9 KPNA2 CNPY2 SHC1 MYO9A CSRP1 EIF4A1 RECQL SLC25A6 TNIP3 ZFAND5 GLRX3 IRF2BP2 RUVBL2 USP7 LIMCH1 PDCD6 LSM14A KPNB1 HSPA1A PLIN3 RNF123 RAP1B RPL28 PYM1 TDRP ECPAS EWSR1 RPL3 PSMD6 PACSIN3 MCM3 PCBP2 LAMB1 GPHN PSME3IP1 PPID TSLIG3B NAP1L1 RPS23 JUP HSPB1 TRIM16 EEF1A1 RPS18 AP2B1 COPA KHDRBS1 RPS12 NBAS CCT4 MAP4 VASP DNAH8 RAD23B RPS29 SMAP1 TPD52 TUBA1A CSTB PDAP1 CKAP5 RPL35A ATXN10 LASP1 RPL24 CARS1 SH3GLB2 SF3A1 NAV2 UGP2 TLE3 RPS28 TRIP13 SRP14 BLVRA CAD SERPINB2 KRI1 NPLOC4 CLUH TRIM23 RPL18 PITHD1 RPL10A PSMB1 HNRNPM CLASP2 AHCY VRK1 PDCD4 PSMC1 EIF6 TARDBP UBQLN1 IRS2 FHOD1 INF2 ISG20L2 RPS7 PSMA6 PACSIN2 GOLM1 TPM3 SERPINH1 NKTR OGFOD1 LDHB RPS3A MTHFD1 MAP2K4 POMP GPS1 ST13 CTPS1 HSPE1 ARPC5L ZC3HAV1 CDK1 RELA ARAP1 HNRNPA3 TCP1 ACSL4 PSMA7 NEMF CHMP4B EPB41L3 ARPC1B GDI2 MRGPRX3 PPP1CA SEC23B DARS1 TXNDC5 HSP90AA1 PSMB10 MAGEB2 GRK2 UBE3C EIF4A3 CAP1 MDH1 CHMP5 EIF3G ARHGEF1 EIF4A2 STAT6 CLIP1 H1-2 YWHAQ WASL UTRN EDC4 SEC24A KATNAL2 GANAB PSMG1 DNAH2 PRDX1 CDV3 PDCD10 PRPSAP2 RPS11 SH2D4A RCC1 G3BP1 UBE2V1 CTSD PCMT1 HCFC1 TXLNA UFM1 PELO KRT2 H4C1 TSNAX CMBL RPL36AL UXT BID RPLP1 UBE2O PDCD11 PSMD8 RPS21 MCM4 PPA1 SEC23IP RPS2 IMPDH2 HNRNPH1 ARFGAP3 TUBA1C HMGB2 PTK2 MSH6 MYL6 YWHAE RPS8 ARFGAP2 MLKL CCT8 RPS6 TPM4 DCTN2 EIF1AY ALDOA DNAJA1 CEP170 PLA2G4A ATG5 PSMB3 CRCT1 MVP PRKAR1A HDLBP RTN4 TRIM21 CAPZA2 ATP6V1C1 AMPD2 HSPA4L RPL37A PSMB6 PRMT3 NR3C1 COPS4 MTPN XRCC5 LMNB2 HDAC2 RPS24 CROCC MTAP WDR77 MEF2D GSTM3 PDXDC1 PAK2 UBLCP1 ZNF517 NEDD8 ELOC PPP1CB EIF2B3 PSME4 RAB13 MYOF PRKAR2A NCAPD2 DCD PSMD13 CAMK2D COPG1 PRKDC KIF3B AP3M1 RAB1A SRI PRRC2C DYNC1I2 GTF2E2 TPD52L1 FDPS PSMD14 DUSP3 ARF5 CSNK2A2 NAA15 SMC4 LMNA ATP6V1E1 HSPBP1 ABCF2 DNAJB6 CYCS SRP54 XRN2 ANKRD18A YWHAB SERPINB9 MOCS2 STUB1 SART3 CALR TXNRD1 NAMPT ANXA1 NFKB2 EIF3J NUDT5 PPP2CA PPM1G SEC13 GCLC HNRNPD LSM2 MCM6 HNRNPF TPI1 ANAPC7 MAP1B PRDX4 PRAM1 PPP1R7 ITLN2 CD2AP HNRNPA2B1 PPIH NACA KIF5B SYAP1 PDIA3 RPSA IST1 METTL3 RPL27A PHB2 RPL18A HSD17B4 CUL4A SPTBN1 KDM3B PLTP GRPEL1 TBCE ACTC1 TOMM34 MCM7 COPS6 ACADVL NCKAP5 DUT EEA1 SCYL2 USP14 PDIA4 BCAR3 HSPB6 RPS19 EIF2B5 PYGL ERC1 WBP2 UBE2M TSN TGFBI MYO1E PSME3 STK24 SNX3 IQGAP1 RPS15A MAP2 PPME1 SULT1A4 RPL15 ASAP2 RPL17 RFC2 NOB1 SNX6 CS PSMD1 SKP1 PSMA1 PAFAH1B2 PGM2 DNAJB11 ARF1 PKN2 GIGYF2 NAA50 PGD CNN2 LIG1 EIF3I AHCYL1 CTBP1 SERBP1 CDC42 RPA1 CPNE3 RANBP1 TIPRL HDGF METAP2 TWF1 CLIC1 SRP68 PLS3 PRDX5 MAP2K1 DNM2 UGGT1 NUP88 ELOB DRAP1 EIF4H CAMSAP2 H2BC13 MYO1C SNX2 GMPS FUBP1 TUBB4B NIBAN2 MACO1 ACLY SAR1A VARS1 NT5C2 VPS28 RHOC UBE3A LRRFIP1 RPL10 SCYL1 PPP1R12A PIH1D1 TMOD3 AGFG1 ELP1 TUBB TXN CPS1 RPS3 CAPN1 ASPSCR1 RPS27L SPR EZR MAP2K6 ALDH3A1 HPCAL1 PABPC1 BTF3 MAP2K2 HMGB1 FTH1 BLTP2 CSDE1 TSLIG3A GORASP2 APEX1 HMGN2 NCKAP1 DNM1L RNH1 NOSIP TFG SNRPD2 MAPT PRMT1 TCEA1 STMN2 AIFM2 LRRC40 EPRS1 MYH14 CHORDC1 CEBPB PLS1 DPYSL2 STAT3 NCKAP5L PSMG4 PTBP3 SLK BZW1 TKT TRIP6 RPL35 NPM3 TUBA1B CC2D1B SHMT2 MIF YBX3 NEK7 ARCN1 EIF3F PFKM PSMD7 SF3B4 PSMD3 POLD1 PCNA HSPA8 ARF4 TUFM ANO6 RPL27 AKR1C1 SUGT1 EIF3D YKT6 TRMT112 MAGED2 LARP1 SRXN1 GAK FKBP3 CFAP20 AKAP9 PSMB7 GART PPIA AGR2 AIMP2 CDC42BPB CYFIP1 PCBP1 H2AC20 LUC7L2 PRPS1 PSAT1 HSDL2 GEMIN4 YWHAH FLNA HMGB3 FMNL2 PLCB4 SCFD1 UGDH PGK1 DSG1 NAP1L4 HSPD1 SRA1 FABP5 HK2 MYL12A NFIC DBI SNRPA STK26 HS1BP3 TTC4 TARBP1 EXOC4 SF3B2 DNAJA2 TARS1 ASNS ACTR2 BIN1 MAP1A DNAJC8 COPS5 PSMG3 PPIP5K2 PXN BAG6 KARS1 KIAA1191 ZYX DLGAP5 CCDC81 PPP2R1A AFF1 DNAJC9 BZW2 POLD2 AHR RPL30 NUMB CEP290 SHMT1 ETF1 CORO1C S100A7 SF1 HSPA6 RRM2 PSMB4 DHX29 DSTN VRK2 SMC2 PSMD2 RTF2 CLTC EIF4G1 FASN HARS1 USP15 SEC24C SOWAHC LONP1 PDIA6 RSU1 TIAL1 NSUN2 FERMT2 ZNF207 CAPZB RPL7A ANXA11 PAWR NEDD4 GNL1 FAM120A RPL8 RPL23A KIF21A NCOA7 CSE1L DDX6 ALYREF GEMIN5 RPS17 RAB10 RAN GLT8D1 SPATS2 TFRC EIF3A TTN NAA25 CHMP2A MAPRE2 ARF6 TPD52L2 PEBP1 PRDX2 RPRD1B NUTF2 BUB3 SORD PTPN12 PIR EIF4G2 GSTO1 CNP ATP5F1A LRRC47 RPL19 RPS15 RAB11A PTPN23 SRP72 NIBAN1 FASTKD3 TIGAR CNN3 TUBA4A ROCK2 SPAG9 ARFIP1 ACTR1A DNAJC12 FERMT1 UCHL5 MAP7 EEF1E1 EFHD2 RPS9 PSME2 PNO1 DYNLT1 ENO1 SFN OLA1 NCAPG PSMB2 MALT1 SH3RF3 DENR SNRPB2 PSMA3 RPS13 CIAPIN1 YBX1 NASP OTUB1 SPAG7 HEBP1 BAG3 ANXA5 TRIR FKBP1A ILKAP EEF2 ABCF1 DDX5 IDH1 RPL4 TAF15 DYNLRB1 DLG2 DYNC1LI1 FAM186A RAB5C DHX36 CANX RPL13A DTD1 EEF1D MCM5 PSMB9 PFDN2 PSMD5 ARHGAP4 RPL22 MCTS1 CCDC88B RBBP4 TWF2 KLC1 DNAJC6 PSMA5 RPL5 CWF19L1 COPZ1 KCMF1 SMC3 PICALM HSP90AB1 HSPA4 IPO5 FARSA ADRM1 EML4 FARSB WDR36 HNRNPAB UBAP2 MYH9 SQSTM1 RPL26 HNRNPK HSPB8 PSMC6 TLN1 DFFA ANKRD17 DDX3X EEF1A2 RPS20 GSPT1 SRM RAD50 PSMF1 NUP93 COPB1 PSIP1 SERPINE2 CCT3 DDIT4 CCT7 SNRPB YWHAZ CFL1 RPS10 TMPO HNRNPUL1 SENP6 RPS25 DZIP1 G6PD HSP90B1 UCHL1 SBDS CAVIN2 LYAR PPP5C TNPO1 RPL31 LPP SNRPD3 UBQLN4 CAMKK1 BOLA2 MSH2 EIF3E CYRIB LRSAM1 QRICH1 SKIC8 XRCC6 IARS1 SAR1B NCAPH EIF3L DHX9 RPL36 PAFAH1B1 GFPT1 WDR41 CHMP1B DDB1 RPL12 EIF5 LYSMD2 FAM184B NSFL1C HSPH1 RARS1 UBR1 ACBD6 PTP4A2 HSPA5 MAPRE1 CA2 AVL9 RNASEH2B PHGDH WARS1 H3-3A ANP32E RPLP2 GAPVD1 STRAP NME1 TRIM28 RPS27 EIF3H RPS4X EIF5A FAM114A2 SMAD2 ATG16L1 PDLIM5 PPP1R14B PTGR1 COL10A1 ALDOC DNAJC7 ARL3 AFG2A ATP5F1B NUDC CCDC125 FAM114A1 CACYBP FUS RAB3GAP2 DOCK10 RWDD4 RDX IFI16 EIF2A EEF1G TAGLN2 GLRX H2AZ2 PABPC4 SNRPE STAU1 HYOU1 TUBB2B TFCP2 AHSA1 YTHDF3 RPL7 SERPINB5 SET SRC RAC1 PNP PSMD12 IFIT5 PSMC4 CHMP3 HTATIP2 PRRC1 HINT1 EIF4B SNRPD1 IPO7 PKM RPL9 CORO1B GET3 CDC27 RPL23 P4HB GAPDH RPL21 RBIS CUL3 RBM47 NQO1 HNRNPA1 LYPLAL1 UBE2N MAP3K20 RPS14 ACTR3 RPL13 SHTN1 ATXN2L EIF4E ANP32B CHMP4A SHC4 EIF2AK2 EIF2S3 PDCD6IP PALLD KRT18 DNAJB1 CASP4 CAPRIN1 SH3KBP1 TBXT PSMC5 AFG2B SH3GLB1 DDX1 FAU CSNK2B TRAP1 DBNL SPART AP3B1 NDEL1 ZC3H15 GPI STAM2 RFC3 CAPZA1 PSMD4 RIOK1 IPO4 QNG1 AARS1 G3BP2 HGS EEF1B2 TUBB8 GIT1 DDX20 NUDCD3 CHTF8 FBXO7 BASP1 ATIC CSNK2A1 VPS33B PAPSS2 DYNC1LI2 RPL6 GTF2E1 AIMP1 TOM1 RPS4Y1 ITPK1 PSMA2 RUVBL1 PSMC3 EIF3B RPAP3 FGF2 SMNDC1 NUCLEOLIN EIF5B RPS5 PPP2R2A VPS37A CCT6A ERI1 PTPN11 ARHGEF28 BICD2 TDP2 OXSR1 RPLP0 STMN1 EHD1 CASP7 PUS7 BABAM1 PGAM1 PYCR1 DHX15 FLNB PRKRA ARL1 NPM1 SYNCRIP COPS3 ROCK1 NME2 PRMT5 PTGES3 NUCKS1 UBE2D2 PRDX3 CLINT1 GBE1 UPF1 CARM1 YARS1 C4A RHOA ATP6V1A CTNNA1 GLTP RAB5B PCNP DIAPH1 USP9X EIF2D TBCA SEMG1 RPL32 PSMC2 CPLX2 AKR1D1 VPS35 PSMB5 RPA2 FERMT3 TNFAIP3 TSG101 PPFIBP1 CDC23 CALU ABCE1 HNRNPU COPS7B DNAAF5 PAPSS1 SSB CAPNS1 UFD1 UBA1 ZNRF2 EIF3K SNX1 NARS1 PAIP1 RRM1 PSMG2 JPT1 WIPF2 VCL ALDH18A1 DRG1 GNB1 LANCL1 VPS26A RO60 GCLM SF3A2 NUP62 RCC2 PAICS PRDX6 ANXA2 DDX19B TRAPPC6B HDAC4 PRKAG1 COPS2 NRXN3 RPL29 SLX9 ILF2 FEN1 PDS5A ATG3 RPL38 ARHGEF2 ME1 EDF1 SH3GL1 MBNL1 ACTB XPO1 CCT5 PSD3 TTC1 MOB1A USP5 RTCB BLVRB PAPOLA ARPC3 FKBP4 BCCIP DCPS NOL3 RPA3 LDHA RPL34 LGALS8 GCN1 PSME1 PSMD11 MVB12A TTLL12 LGALS1 PBK SRRT PPP6C AHNAK ARPC2 FLII UBXN1 CALM1 COTL1 SEC31A EIF2S1 DNAJB4 AKR1C3 SDCBP PSMD9 NMT1 ARHGDIA PFKP EIF1 UBAP2L MDH2 STAM ECHDC1 API5 HIC2 DLST OGT RPL22L1 KHSRP FRG1 PA2G4 DPYSL3 SERPINB1 STAT1 RPL11 VTA1 TRMT10C CAND1 GDA CALD1 CDC37 RACK1 MPHOSPH10 ABCF3 RPS26 UBE2I NEDD1 TXNL1 PPP2R1B IGBP1 CNBP MAP2K7 AKR1B10 TALDO1 CCDC88A RCN1 RBM12 MSN SRCIN1 RPS27A LARS1 PPIB AKR1C2 ENAH S100A6 USP8 EIF3C UBR4 DYNLL1 DCTN1 PABPN1 GFPT2 TRIM25 DYNC1H1 S100A11 MANF

Column: EMBJ-37-e98359-s005.xlsx-Table_EV4-Unnamed_24
Caption: in phosphorylation sites in proteasomal proteins to untreated controls (Figs 4D and EV6A and **Table EV4**)  Table EV4  Click here for additional data file
Genes (26): PSMB9 PSMG2 AP5B1 POMP PSMB10 PSMG1 PSMG4 PSMD13 PSMF1 PSMD5 ECPAS PSMD6 PSMD8 PSMG3 UBLCP1 IGBP1 PSMD7 PSME1 PSME3 PSMD4 PSME4 PSME2 PSMD12 PSMD1 PSMD11 PSMD9

Column: EMBJ-37-e98359-s004.xlsx-Table_EV3-Unnamed_2
Caption: how palbociclib affects thermal stability of proteins, first focusing on 195 quantified protein kinases (**Table EV3**)  Table EV3  Click here for additional data file
Genes (191): PFKL PHKG2 CDK1 SRPK1 PANK4 MAP3K2 MAP2K7 BUB1B IBTK CAMKK2 PGK1 GALK2 PFKP MAP2K1 PIP4K2C RIPK1 PNKP CSNK2A2 OXSR1 AAK1 IKBKB STK10 PLAU PHKB MAP2K4 CHEK2 WNK1 CSNK1D CDK5 DCLK1 STK26 CDK6 FN3KRP PANK2 CIT CDK9 TKFC ILKAP PKN2 MAGI3 TLK1 STK32C CDC42BPB PFKFB3 GNE DTYMK PIP4K2B EIF2AK4 PRKAA2 RPS6KA3 MINK1 NADK2 HK1 EIF2AK2 AK4 RFK MAP4K5 MVK HK2 PIK3R1 NEK9 GUK1 MAP2K6 RIOK1 PRKAR1A SPAG9 PRKAG1 PDPK1 UCK2 PIP4K2A BAZ1B MAPK8 TAB2 FASTKD2 PCK2 PIK3CB CSNK2B MAP4K4 MAPK3 SLK PTK2B SCYL1 ILK TLK2 STK17A AK1 PAK4 SKP1 MAP3K20 MAP3K7 AURKA DCK CHUK PI4KB MAPK9 PAK1 PFKFB2 GAK EEF2K CKB CDK11B TP53RK SRPK2 MNAT1 MARK2 CDC42BPA MAP3K4 PKM SHPK PASK NADK CAMK2D PHKA1 RIOK2 NEK7 ETNK1 MTOR PIK3C2A TBK1 ROCK2 ABL2 PRKAR2A MAPK12 PRKACB AKAP13 PAK2 PKN1 CSNK2A1 ATM PMVK PTK2 ROCK1 CDK4 GSK3B CAMK2G RIPK2 PRKAA1 MOB1A GSK3A MAPKAPK5 CHKA PIK3C3 ITPK1 ARAF MAPK1 CDK13 AK6 PAK3 CSNK1A1 DCLK2 MASTL TK1 PRKDC CHEK1 SH3KBP1 CDK2 AKT1 MAP2K3 STK24 CSK LYN NME7 RPS6KA1 MAPKAPK3 PAK1IP1 MAP2K2 PBK MLKL STK4 FASTKD5 PPIP5K2 PIK3R4 STRAP CSNK1E CAMKK1 RAF1 PRKACA AURKB NME1 CDK7 NAGK PFKM RPS6KB2 PIP5K1A GRK2 SRC CMPK1 STK3 MAPK14 SMG1 GALK1
